Paper: PMC4019850
Source: Rummagene, which extracts columns of genes from supplementary tables. Genes are given as human symbols even where the study used another organism, and not in the table's order.

Column: DataSheet5.XLSX-Foglio1-Protein_A_gene_name
Caption: The result of this approach (Table **S5**)  Experimental and literature extracted binary interactions, describing the paths from a phosphatase to its target in the RAS-PI3K pathway  Click here for additional data file
Genes (24): BRCA1, PTPN3, PPP3CA, SCRIB, TNIK, GRB2, PTPN21, STK26, PPP2CA, BAG3, DUSP18, NUP93, AKAP5, DUSP26, SIK3, UBR5, ADRB2, PFDN2, EPPK1, PPIA, PPP2R1A, PTK2, BMX, BCL2

Column: DataSheet5.XLSX-Foglio1-Protein_B_gene_name
Genes (29): PPIA, SOS1, BMX, PFDN2, RAF1, EGFR, NUP93, SCRIB, BAG3, AKAP5, BCL2, PLCG1, BECN1, GRB2, BRCA1, EPPK1, ADRB2, PTK2, ULK1, PPP2R1A, SRC, AKT1, PRRT2, ERBB2, SHC1, TNIK, SIK3, NR3C1, UBR5

Column: DataSheet2.XLSX-Sheet1-Gene_Names
Caption: interactors to a given phosphatase were identified by selective enrichment of their peptides (Table **S2**)  After statistical analysis, for each phosphatase the corresponding interactor is reported. In the “Phosph-SF” column, the intensity value of each interactor in phosphatase transfected cells was divided by its intensity in not transfected cells (Control). In the “PhosphTNF-Phosph” column, the intensity value of each interactor in cells over-expressing the phosphatase and stimulated with TNFα was divided by its intensity in transfected unstimulated cells. Finally in “PhosphTNF-SF” column, the intensity value of each interactor in cells over-expressing the phosphatase and stimulated with TNFα was divided by its intensity in not transfected cells. For each ratio, the corresponding significance B is reported  Click here for additional data file
Genes (268): XPOT, TIMM17A, UBR4, TRIP6, DNAJB6, TTLL12, CCT6A, SSR4, SCO1, SPATA33, HSPB1, SLC27A2, CCDC6, PDCL3, FAM162A, USP9X, GHITM, CPT1A, HSPH1, AHCYL1, ROMO1, OSBPL8, GNB2, TRIP13, TMEM167A, PTPMT1, APMAP, SCO2, ANKLE2, FANCD2, MLF2, IGF2R, AFG3L2, SARS2, BCAP31, DERL1, MC1R, RHOA, RAB2A, TMEM14C, CYB5B, MRPL58, ZRANB2, CYB5R3, LTN1, PPFIA1, C1orf35, SYNJ2BP, TMCO1, TREX1, AKAP9, NUP205, PPP2R5E, CIAO2B, GNG5, PDCD5, PFDN5, GEMIN4, WWC2, CHCHD4, SCD, FAR1, QSOX2, VBP1, PPP2R3B, ATP5MK, TGFBR1, CDC42EP1, ABTB2, RAB14, VAPA, PTPN3, DDX20, SLC25A11, OCIAD1, THEM6, MGST3, MOSPD1, DNAJB11, GNG12, RAP1B, FECH, MOB4, RAB1A, AKAP8L, OBI1, STUB1, UBR2, DNAJB12, PPP2R1B, NPTN, UBE2G2, PPP2R3C, TMEM205, IPO4, PPP4R1, PPP3CA, OGDH, ATAD3A, SIRT3, GRPEL1, PPP2R2A, PPP2R5D, TIMM17B, PGRMC1, HIGD1A, IGBP1, LGALS3BP, NOP16, DCPH1, KRI1, LAMA1, CYC1, PPP2CA, DIMT1, PDE3A, MMS19, TUBB, TTC27, SLX9, HECTD1, RAB20, IER3IP1, CCT3, PFDN6, NUP188, RPP25, PPP2R3A, RTL8C, ZNRD2, BAG2, DHCR24, DCTN1, DUSP21, PKN2, TIPRL, RAB9A, MAP7, CISD3, VKORC1, CRTC3, VAMP7, LPP, GNG10, HSPA2, TMEM165, MAD2L1, CCNT1, SKIC8, ABHD10, PFDN2, WWC1, SLC1A3, NDUFB6, TPP1, RAB31, ALDH3B1, MGST1, SRSF10, RCAN1, ARHGEF2, USP7, MTCL2, GADD45GIP1, UBR1, SQSTM1, PPP2R2D, ZCCHC8, CNDP2, VDAC2, RAB8A, SELENOT, TIMM23, KGD4, ACOT9, TOMM5, COA7, HSPA4L, CHD1, HEATR1, BRI3BP, KCMF1, AJUBA, CCT7, TELO2, KIAA1143, PPP2R5A, ARL6IP5, SIK3, SEC61B, CCT8, SCRIB, HSPA4, UQCR10, STRIP1, POP7, GORASP2, PPP2R1A, PGRMC2, DYNLL1, ARFGEF2, CCT5, SURF2, MTREX, COA3, PPP4C, GRB2, PFDN1, VDAC3, NCBP2, CDIPT, RNF5, LIMD1, DUSP26, PPME1, PNKD, SDF2, VDAC1, SLC25A12, RTCA, PTPN21, C19orf53, PSAP, ECHDC1, MRPS12, RAB1B, PTPA, PHAX, COX20, GCSH, RHOG, CCT4, POR, DNAJC15, CALM1, POLRMT, SLC25A1, DUSP18, BSG, UQCC4, SMIM7, TCP1, FAM234A, NME3, FANCI, DUSP23, DAD1, TIMM21, PFDN4, SEC16A, IFIT2, NDUFAF2, CLMB, RICTOR, ATM, XPNPEP1, HUWE1, UQCRH, PAM16, DCAF8, AUP1, PPP3R1, LTV1, DNAJC19, DLST, RER1, CCT2, DMAC1

Column: DataSheet2.XLSX-Sheet1-Phosphatase_SF-TAP
Genes (8): PPP2CA, PPP2R1A, PTPN21, PPP3CA, DUSP18, PPP2R3C, PTPN3, DUSP26

Column: DataSheet4.XLSX-Sheet1-Protein_A
Caption: identify the participating proteins as putative targets of the “modulator phosphatases” (Supplementary Material, Table **S4**)  Experimental data describing the functional relationships between signaling proteins in the pathways of interest were collected from the literature (PMID column). Each enzyme-substrate relationship is described as activating (1) or inhibitory (-1). For each protein, Uniprot ID and gene name have been reported  Click here for additional data file
Genes (19): AKT1, MAPK8, RPS6KB1, XYLT2, BCL2, MAP2K4, HSPG2, PRRT2, GRB2, GAB1, SHC1, SRC, ZHX2, MAP2K3, MAP2K7, TNFRSF1A, AMBRA1, DAPK1, SIK1

Column: DataSheet4.XLSX-Sheet1-Protein_B
Genes (21): RPS6KB1, MAPK8, AMBRA1, SHC1, BCL2, GRB2, SIK1, RAF1, PRRT2, AKT1, MAP2K3, MAP2K7, ZHX2, RPS6, DAPK1, MAP2K4, SRC, GAB1, HSPG2, XYLT2, MAP1LC3A

Column: DataSheet3.XLSX-Sheet1-Gene_ID
Caption: Contaminants binding to these baits were identified by their equal abundance in both (Table **S3**)  List of common contaminants was collected from the literature  Click here for additional data file
Genes (209): CCT8, SRSF1, SFPQ, RPS27A, CPSF6, PFN1, RPL13A, RPL34, EEF1B2, ACTN4, RPL27A, MAP1B, RPL24, MCM3, RPL3, RPS25, FLNA, EIF4A3, PRMT5, RCC2, GPI, EIF3A, RPL6, YBX3, RPL38, SRSF6, EEF1G, RPL7A, SRSF3, NPM1, RPL18, PTBP1, PRDX3, RPL13, HSD17B10, HNRNPH1, PCBP2, LMNA, QPRT, HNRNPA1, STK38L, CCT7, DDX17, NUCLEOLIN, MATR3, SMCHD1, SNRPB, SNRPD2, PRDX1, RPL36A, PTPN11, RPS2, RPS19, RPS13, DDX3X, RPL23A, MTMR14, RPSA, NUDT21, RBM10, RPS14, TAB1, CLNS1A, RPL9, RPS6, RPS3, RAN, H1-2, TUBB, HNRNPA2B1, HNRNPU, RPL28, HNRNPM, RPL29, NCBP1, CCT3, RPL26, STAU1, DDX39A, RIOK1, SPTBN1, HSP90AB1, TCP1, HNRNPC, H4C1, DHX9, SF3A1, IGF2BP3, STK38, YWHAQ, EFTUD2, PRPF19, RPS3A, RPLP2, PKM, ELAVL1, U2SURP, HSPA1L, RPL23, SPIN1, PRPF31, ACTG1, CCT2, HNRNPA3, SF3B2, CCAR2, RPS8, RPL21, IGF2BP1, RPL30, HNRNPR, ILF2, RPS11, ALDOA, HSPA6, PRMT1, CHERP, LUC7L3, ALDH5A1, HNRNPL, RPS5, RPS4X, H1-10, RPS23, FASN, RPL32, PPM1B, RPLP0, SERBP1, RPL10A, EEF2, VARS1, PFKFB3, SF3B1, RPL35, EIF4B, H2AC12, HNRNPF, DDX21, EIF5A, TRA2B, KIF11, RPS18, RPL18A, WDR77, HSPA5, RPS26, KCTD5, RPL7, GAPDH, HNRNPD, SPTAN1, LARP1B, RPS20, VIM, SRSF5, RPL31, DHX15, CCT4, HSPA9, TRIM28, HNRNPH3, PABPC4, BCKDHB, RPL27, RPL35A, HNRNPK, THRAP3, HSP90AA1, BCLAF1, IGF2BP2, RPL14, RPL19, NONO, PABPC1, SRSF7, YWHAE, YBX1, RPL11, HSPA1A, RPL36, RPL10, HSPA8, RPL17, ILF3, RPL12, HNRNPAB, XRCC5, RPL15, SRRT, RPL8, HNRNPDL, DDX23, MYBBP1A, RBM17, SYNCRIP, TUFM, RBMX, TUBA1C, SRSF4, RPS9, RPL4, SCYL2, DDX5, DHX38, RPS24, SF3B3, RPL37A, CDC5L
